Paper: PMC5855798
Gene lists read by software from the paper's tables and supplementary files (Rummagene). Names were converted to human gene symbols, whatever the organism studied; row order is not kept.

Column: ijms-19-00576.nxml--Protein
Caption: those from the doxorubicin-sensitive cell line (FFS5), nine additional proteins were significantly differentially expressed (**Table 2**)  Significantly (p ≤ 0.05) differentially expressed proteins in feline fibrosarcomas from the FFS1 cell line versus the FFS5 cell line identified by MALDI-TOF MS analysesMRP5SYDCSAP18CBR31A1L1ACTA1ACTN4VIMETCPB
Genes (5): CBR3, SAP18, ACTA1, ACTN4, ABCC5
